Paper: PMC11652189
Source: Rummagene, which extracts columns of genes from supplementary tables. Genes are given as human symbols even where the study used another organism, and not in the table's order.

Column: mmc1.pdf-1-Gene
Genes (6): CC2D2A, IFT140, TCTN2, NPHP1, ARL13B, PKHD1
